Paper: PMC6978209
Gene lists read by software from the paper's tables and supplementary files (Rummagene). Names were converted to human gene symbols, whatever the organism studied; row order is not kept.

Column: main.nxml--Unnamed_0
Genes (8): TBP, CACNA1A, SETX, ATXN1, ATXN7, AFG3L2, TCN1, ATXN3
